Paper: PMC9094751
Source: Rummagene, which extracts columns of genes from supplementary tables. Genes are given as human symbols even where the study used another organism, and not in the table's order.

Column: elife-75231.nxml--KCNG3
Caption: of mRNA region in the m6A-Atlas, a comprehensive knowledgebase for unraveling the m6A epitranscriptome (**Table 1**)  52 genes were showed to be modified by m6A in the exonic in this studySIRPABMFBIKSHHNOMO3NPIPA5MST1PMCHCSF1R
Genes (9): ASB9, ABCC9, IKZF2, APOE, METTL3, DHRSX, EGF, ST8SIA5, RGS4

Column: elife-75231.nxml--DLG2
Genes (9): OCLN, AOC3, PI3, VEGFC, H3C10, COL27A1, FBXO27, SLIT2, C11orf91

Column: elife-75231.nxml--SLC12A8
Genes (9): PCSK1, TNS4, ENO2, GATA3, KIF27, IFI16, DTX4, RASL11A, ANK3

Column: elife-75231.nxml--PHOSPHO2
Genes (9): KRT17, BAIAP3, LAMC2, PDK4, RORC, FMNL3, PLCH2, LRP4, TMPRSS9

Column: elife-75231.nxml--AQP1
Genes (9): SHH, SIRPA, BIK, PMCH, CSF1R, NOMO3, BMF, MST1, NPIPA5
